Gene lists read by software from the paper's tables and supplementary files (Rummagene). Names were converted to human gene symbols, whatever the organism studied; row order is not kept.

Genes (9): A2M, AFM, APOA1, CFB, CLU, CP, FCN3, HP, SERPINA1
Column: JBB2011-706746.nxml--Unnamed_8
Caption: (i.e., naive versus normal donors, naive versus IVIg treatment, IVIg treatment versus normal donors, **Table 3**)  Relative expression and MALDI-TOF-MS-based identification of deregulated spots, as revealed by 2D-DIGE analysis of serum samplesGene nameSERPINA1A2MCPCFBAFMNot identifiedHPFCN3CLUAPOA1

Paper: PMC3180879
